Source: Rummagene, which extracts columns of genes from supplementary tables. Genes are given as human symbols even where the study used another organism, and not in the table's order.

Genes (236): COX8A GREM2 H4C13 RTL1 KIAA1755 H3C3 C1R SSC5D MT-ND4L TINAGL1 ERH COL1A1 ANP32B MMP11 CENPL DDR1 KSR1 PPFIA4 AMIGO2 C19orf53 NR4A1 MMP1 FBXO32 ZC3H15 LAMA5 H2AC14 RPF1 EIF5A2 ITGA11 SPC25 FRY H4C3 TMEM119 PRAG1 MRPS35 CHTF18 EID3 NDC80 TXNIP KIAA1614 GABARAPL1 MT-ND3 RPS26 H2BC4 ELFN1 PTPRB CCL2 SERPINB2 NDRG4 MT-ND5 CSE1L LRP1 COL3A1 MAMDC4 SSX2IP CACYBP H2AC6 COL18A1 CEMIP HSPG2 AHRR MAF H3C12 COL5A1 MT-ND6 H1-5 ARMC9 COLEC12 ADGRD1 SKA1 HNRNPR MT-CYB TMEM158 KALRN LRRC32 AFF3 CENPI HSPD1 MRPL47 ZNF517 NDUFA6 ATOH8 OSR2 ITPKB COL1A2 CALCOCO1 GSTO1 SNRPD1 CDK1 UNC5B H2BC13 H4C5 H2AZ1 H4C8 EVC MXRA5 SLC6A6 RAD51AP1 CYP51A1 UBL5 MEGF8 PODN PLAU H4C6 KLHL8 THBS2 H4C1 NDC1 HNRNPH3 SAMD11 H2BC6 RIPOR2 MAN1C1 H1-4 ITIH5 PDGFRB CIP2A TMTC1 ANGPTL2 MT-ATP6 NTNG1 CYB5B KLHL24 H2AC13 H2BC3 DAPK2 CKAP2L WDR90 ADGRG6 H3C1 PDCD5 DEPDC1 H3C11 H4C9 LBH COL16A1 ESM1 NUF2 H1-3 STC2 HMMR CEP55 ATXN1 HAS2 MT-ND4 H2AC8 KLF9 NOTCH3 H2BC5 ADGRA2 PTTG1 DHRS3 CCN2 ICAM1 SNED1 MT-ND1 LTBP3 DNTTIP2 ANAPC11 STEAP1 C1RL CENPE TNS3 C18orf54 NR2F1 ARPC5L TFPI2 PIK3IP1 PBXIP1 CKS2 ALDOA SRSF2 GAS1 IRAG1 PNPLA7 PBK FAM43A H3C2 HDAC5 ADAMTS10 GGT5 OBSCN CROCC GDF15 H3C7 CYCS KIF26B UBE2T SGO2 ODC1 SNRPC SUMO2 LMF1 H4C2 PCDHGA9 H4C4 H3C6 NOL11 BMF DCLK2 ORC6 MEGF6 CASP3 FBLN2 H2AC11 KIF18A PNRC2 ALX4 ATP5F1C LMCD1 MASP1 MT-CO2 H2BC10 USP1 COL11A1 TRADD FHL1 MOCS2 KIF20B SOX4 AGRN H3C8 ELN MT-ND2 POSTN PTMA H2BC7 NOP58 H1-2 MAD2L1 PTPRU ZNF469 TOP2A C4orf46 FAM111B H2BC17
Column: 12885_2022_10107_MOESM4_ESM.xlsx-Sheet1-Additional_File_4_DEGs_in_the_PC-EV_and_HC-EV_treated_fibroblast_cells
Caption: elicited substantial changes in the gene expression profile of all three fibroblast lines (Fig. **4**)  Supplementary Material 4

Paper: PMC9555094
